Paper: PMC12640074
Source: Rummagene, which extracts columns of genes from supplementary tables. Genes are given as human symbols even where the study used another organism, and not in the table's order.

Column: main.nxml-Table_2-Gene
Genes (16): BICC1 CD2AP CLCN5 COL4A3 COL4A4 COL4A5 HNF1B INF2 JAG1 MYH9 NPHP1 PAX2 PBX1 PKHD1 SALL1 TMEM126B

Column: mmc2.xlsx-Supplementary_Table_S2-Unnamed_1
Genes (455): ACE ACTB ACTG1 ACTG2 ACTN4 ADAMTS13 AGT AGTR1 AGXT AHI1 ALDOB ALG1 ALG8 ALMS1 ALPL AMER1 AMN ANKS6 ANLN ANOS1 AP2S1 APOA1 APOL1 APRT AQP2 ARHGAP24 ARHGDIA ARID1B ARL13B ARMC5 ATP2A2 ATP6V0A4 ATP6V1B1 ATP7B AVIL AVP AVPR2 B3GLCT B9D1 B9D2 BBIP1 BBS1 BBS10 BBS12 BBS2 BBS4 BBS5 BBS7 BBS9 BCOR BCS1L BICC1 BLTP1 BMP4 BNC2 BSND C2CD3 C3 CA2 CACNA1D CACNA1H CASR CC2D2A CCNQ CD151 CD2AP CD46 CD96 CDKN1C CEP104 CEP120 CEP164 CEP290 CEP41 CEP55 CEP83 CFB CFH CFHR1 CFHR3 CFHR5 CFI CHD7 CHRM3 CHRNA3 CILK1 CISD2 CLCN5 CLCNKA CLCNKB CLDN16 CLDN19 COG6 COL4A1 COL4A3 COL4A4 COL4A5 COQ2 COQ4 COQ6 COQ8A COQ8B COQ9 COX10 CPLANE1 CPT2 CRB2 CREBBP CSPP1 CTNS CTU2 CUBN CUL3 CYP11B1 CYP17A1 CYP21A2 CYP24A1 CYP27B1 DAAM2 DACT1 DCDC2 DDX59 DGKE DHCR7 DMP1 DNAJB11 DSTYK DYNC2H1 DYNC2I1 DYNC2I2 DYNC2LI1 DYNLT2B DZIP1L EGF EHHADH EIF2AK3 ELP1 EMP2 ENPP1 EP300 ERCC4 ERCC8 ESCO2 ETFA ETFB ETFDH EYA1 FAH FAM20A FAN1 FANCA FANCB FANCD2 FANCE FANCF FANCG FANCI FANCL FAT4 FBN1 FBXL4 FCGR2A FGA FGF20 FGF23 FLNA FN1 FOXC2 FOXF1 FOXP3 FRAS1 FREM1 FREM2 FXYD2 G6PC1 GALNT3 GALT GANAB GATA3 GATM GDF6 GFRA1 GLA GLI3 GLIS2 GLIS3 GNA11 GPC3 GREB1L GRHPR GRIP1 GSN HAAO HBB HNF1B HNF4A HOGA1 HOXA13 HPRT1 HPSE2 HRAS HSD11B2 HSD17B4 HYLS1 IFT122 IFT140 IFT172 IFT43 IFT52 IFT54 IFT74 IFT80 IFT81 INF2 INPP5E INVS IQCB1 ITGA3 ITGA8 JAG1 JAM3 KANK2 KANK4 KAT6B KATNIP KCNJ1 KCNJ10 KCNJ5 KCTD1 KIAA0586 KIAA0753 KIF14 KIF7 KIRREL1 KL KLHL3 KMT2D KRAS KYNU LAGE3 LAMA5 LAMB2 LCAT LMNA LMOD1 LMX1B LRIG2 LRP2 LRP4 LYZ LZTFL1 MAFB MAGED2 MAGI2 MAP2K1 MAP2K2 MAPKBP1 MEFV MID1 MKKS MKS1 MMACHC MMUT MNX1 MRPS22 MUC1 MVK MYCN MYH11 MYH9 MYO1E NEK1 NEK8 NEU1 NHERF1 NIPBL NLRP3 NOTCH2 NPHP1 NPHP3 NPHP4 NPHS1 NPHS2 NR3C1 NR3C2 NRIP1 NSD1 NSDHL NUP107 NUP133 NUP160 NUP205 NUP85 NUP93 OCRL ODAD1 OFD1 OSGEP PAX2 PBX1 PDE3A PDE6D PDSS1 PDSS2 PEX1 PEX12 PEX14 PEX2 PEX26 PEX5 PEX6 PHEX PIGA PIGL PIGN PIGT PIGV PIGY PKD1 PKD2 PKHD1 PLCE1 PMM2 PODXL PORCN PRDM15 PRKAR1A PRKCSH PROK2 PROKR2 PTH1R PTPN11 PTPRO PYGM RAF1 RAI1 RECQL4 REN RERE RETREG1 RMND1 ROBO1 ROBO2 ROR2 RPGRIP1L RRAGD RRM2B SALL1 SALL4 SARS2 SCARB2 SCLT1 SCNN1A SCNN1B SCNN1G SDCCAG8 SEC61A1 SEC63 SETBP1 SF3B4 SGPL1 SIX1 SIX2 SIX5 SLC12A1 SLC12A3 SLC22A12 SLC26A1 SLC26A3 SLC2A10 SLC2A2 SLC2A9 SLC34A1 SLC34A3 SLC36A2 SLC37A4 SLC3A1 SLC41A1 SLC4A1 SLC4A4 SLC5A2 SLC6A19 SLC7A7 SLC7A9 SLIT2 SMARCAL1 SOS1 SOX11 SOX17 SOX9 SPRY2 SRCAP SRGAP1 STRA6 TBC1D8B TBX1 TBX18 TBX6 TCTN1 TCTN2 TCTN3 TFAP2A THBD TMCO1 TMEM107 TMEM138 TMEM216 TMEM231 TMEM237 TMEM67 TNFRSF1A TNXB TP53RK TP63 TPRKB TRIM32 TRIM8 TRPC6 TSC1 TSC2 TSHZ3 TTC21B TTC8 TTR TXNDC15 UBR1 UMOD UPK3A UQCC2 UQCRB UQCRQ VANGL1 VHL VIPAS39 VPS33B WDPCP WDR19 WDR35 WDR4 WDR72 WDR73 WFS1 WNK1 WNK4 WNT3 WNT4 WNT5A WT1 XDH XPNPEP3 YRDC ZEB2 ZMPSTE24 ZMYM2 ZNF423

Column: mmc2.xlsx-Supplementary_Table_S3-Unnamed_1
Genes (80): ANKFY1 ARHGAP42 ATP6V1C2 ATXN10 BMP7 CDC5L CFHR2 CFHR4 CHD1L CLVS1 COL4A6 CORIN CRKL CYP11B2 DACH1 DLG1 EDA2R EDN1 EFCAB12 ELN ESRRG FANCM FAT1 FGF10 FGF8 FGFR1 FGFR2 FGFR3 FMN1 FOXC1 FOXI1 FOXP1 GAPVD1 GDNF GEN1 GH1 GPC5 GREM1 HNF1A HOXD13 HSPG2 ITGB4 KANK1 KCNA1 KIF12 LIFR LPP MYO9A NOS3 NPPB OSR1 PARN PAX8 PCBD1 PCSK5 PLEKHD1 PNPLA2 POC1B QPRT RET RGS2 SEMA3A SEMA3E SH2B1 SHH SLC4A5 SLC6A20 SLIT3 SMAD3 SMAD6 SYNPO SYNPO2 TBC1D1 TRAP1 TRPS1 UBE2F UPF3B WNT11 WNT9B XPO5

Column: mmc2.xlsx-Supplementary_Table_S4-Unnamed_1
Genes (464): ACE ACTB ACTG1 ACTG2 ACTN4 ADAMTS13 ADCY10 AGT AGTR1 AGXT AHI1 ALDOB ALG1 ALG5 ALG8 ALG9 ALMS1 ALPL AMER1 AMN ANKS6 ANLN ANOS1 AP2S1 APOA1 APOL1 APRT AQP2 ARHGAP24 ARHGDIA ARID1B ARL13B ARL6 ARMC5 ARMC9 ATP2A2 ATP6V0A4 ATP6V1B1 ATP7B AVIL AVP AVPR2 B3GLCT B9D1 B9D2 BBIP1 BBS1 BBS10 BBS12 BBS2 BBS4 BBS5 BBS7 BBS9 BCOR BCS1L BICC1 BLTP1 BMP4 BNC2 BSND C2CD3 C3 CA2 CACNA1D CACNA1H CASR CC2D2A CCNQ CD151 CD2AP CD46 CD96 CDKN1C CEP104 CEP120 CEP164 CEP290 CEP41 CEP55 CEP83 CFB CFH CFHR1 CFHR3 CFHR5 CFI CHD7 CHRM3 CHRNA3 CILK1 CISD2 CLCN5 CLCNKA CLCNKB CLDN16 CLDN19 COG6 COL4A1 COL4A3 COL4A4 COL4A5 COQ2 COQ4 COQ6 COQ8A COQ8B COQ9 COX10 CPLANE1 CPT2 CRB2 CREBBP CSPP1 CTNS CTU2 CUBN CUL3 CYP11B1 CYP17A1 CYP21A2 CYP24A1 CYP27B1 DAAM2 DACT1 DCDC2 DDX59 DGKE DHCR7 DMP1 DNAJB11 DSTYK DYNC2H1 DYNC2I1 DYNC2I2 DYNC2LI1 DYNLT2B DZIP1L EGF EHHADH EIF2AK3 ELP1 EMP2 ENPP1 EP300 ERCC4 ERCC8 ESCO2 ETFA ETFB ETFDH EYA1 FAH FAM20A FAN1 FANCA FANCB FANCD2 FANCE FANCF FANCG FANCI FANCL FAT4 FBN1 FBXL4 FCGR2A FGA FGF20 FGF23 FLNA FN1 FOXC2 FOXF1 FOXP3 FRAS1 FREM1 FREM2 FXYD2 G6PC1 GALNT3 GALT GANAB GATA3 GATM GDF6 GFRA1 GLA GLI3 GLIS2 GLIS3 GNA11 GPC3 GREB1L GRHPR GRIP1 GSN HAAO HBB HNF1B HNF4A HOGA1 HOXA13 HPRT1 HPSE2 HRAS HSD11B2 HSD17B4 HYLS1 IFT122 IFT140 IFT172 IFT43 IFT52 IFT54 IFT74 IFT80 IFT81 INF2 INPP5E INVS IQCB1 ITGA3 ITGA8 JAG1 JAM3 KANK2 KANK4 KAT6B KATNIP KCNJ1 KCNJ10 KCNJ5 KCTD1 KIAA0586 KIAA0753 KIF14 KIF7 KIRREL1 KL KLHL3 KMT2D KRAS KYNU LAGE3 LAMA5 LAMB2 LCAT LMNA LMOD1 LMX1B LRIG2 LRP2 LRP4 LYZ LZTFL1 MAFB MAGED2 MAGI2 MAP2K1 MAP2K2 MAPKBP1 MEFV MID1 MKKS MKS1 MMACHC MMUT MNX1 MRPS22 MUC1 MVK MYCN MYH11 MYH9 MYO1E NEK1 NEK8 NEU1 NHERF1 NIPBL NLRP3 NOTCH2 NPHP1 NPHP3 NPHP4 NPHS1 NPHS2 NR3C1 NR3C2 NRIP1 NSD1 NSDHL NUP107 NUP133 NUP160 NUP205 NUP85 NUP93 OCRL ODAD1 OFD1 OSGEP PAX2 PBX1 PDE3A PDE6D PDSS1 PDSS2 PEX1 PEX12 PEX14 PEX2 PEX26 PEX5 PEX6 PHEX PIGA PIGL PIGN PIGT PIGV PIGY PKD1 PKD2 PKHD1 PLCE1 PMM2 PODXL PORCN PRDM15 PRKAR1A PRKCSH PROK2 PROKR2 PTH1R PTPN11 PTPRO PYGM RAF1 RAI1 RECQL4 REN RERE RETREG1 RMND1 ROBO1 ROBO2 ROR2 RPGRIP1L RRAGD RRM2B SALL1 SALL4 SARS2 SCARB2 SCLT1 SCNN1A SCNN1B SCNN1G SDCCAG8 SEC61A1 SEC63 SETBP1 SF3B4 SGPL1 SIX1 SIX2 SIX5 SLC12A1 SLC12A3 SLC22A12 SLC26A1 SLC26A3 SLC2A10 SLC2A2 SLC2A9 SLC34A1 SLC34A3 SLC35A1 SLC36A2 SLC37A4 SLC3A1 SLC41A1 SLC4A1 SLC4A4 SLC5A2 SLC6A19 SLC7A7 SLC7A9 SLIT2 SMARCAL1 SOS1 SOX11 SOX17 SOX9 SPRY2 SRCAP SRGAP1 STRA6 STX16 TBC1D8B TBX1 TBX18 TBX6 TCTN1 TCTN2 TCTN3 TFAP2A THBD TMCO1 TMEM107 TMEM126B TMEM138 TMEM216 TMEM231 TMEM237 TMEM67 TNFRSF1A TNXB TP53RK TP63 TPRKB TRIM32 TRIM8 TRPC6 TSC1 TSC2 TSHZ3 TTC21B TTC8 TTR TXNDC15 UBR1 UMOD UPK3A UQCC2 UQCRB UQCRQ VANGL1 VDR VHL VIPAS39 VPS33B WDPCP WDR19 WDR35 WDR4 WDR72 WDR73 WFS1 WNK1 WNK4 WNT3 WNT4 WNT5A WT1 XDH XPNPEP3 YRDC ZEB2 ZMPSTE24 ZMYM2 ZNF423

Column: mmc2.xlsx-Supplementary_Table_S5-Unnamed_1
Genes (93): ABCC8 ACOT13 ACOT9 ADAMTS9 ALG6 ANKFY1 ANKS3 AQP11 ARHGAP42 ATP6V1C2 ATXN10 BMP7 CDC5L CFHR2 CFHR4 CHD1L CLVS1 COL4A6 CORIN CRKL CYP11B2 DACH1 DLG1 EDA2R EDN1 EFCAB12 ELN ESRRG FANCM FAT1 FGF10 FGF8 FGFR1 FGFR2 FGFR3 FMN1 FOXC1 FOXI1 FOXP1 GAPVD1 GDNF GEN1 GH1 GPC5 GREM1 HNF1A HOXD13 HSPG2 ITGB4 KANK1 KCNA1 KIF12 LIFR LPP MYO9A NOS3 NPPB OSR1 PARN PAX8 PCBD1 PCSK5 PLEKHD1 PNPLA2 POC1B QPRT RET RGS2 SEMA3A SEMA3E SH2B1 SHH SLC16A12 SLC4A5 SLC6A20 SLC9A3 SLIT3 SMAD3 SMAD6 SP8 SYNPO SYNPO2 TBC1D1 TRAP1 TRPM6 TRPS1 TTLL11 UBE2F UPF3B WNT11 WNT9B XPO5 ZNF157

Column: mmc2.xlsx-Supplementary_Table_S9-Unnamed_4
Genes (6): BICC1 COL4A1 GREB1L JAG1 OFD1 PKHD1

Column: mmc2.xlsx-Supplementary_Table_S11-Unnamed_1
Genes (17): BICC1 CD2AP CLCN5 COL4A3 COL4A4 COL4A5 HNF1B INF2 JAG1 MUC1 MYH9 NPHP1 PAX2 PBX1 PKHD1 SALL1 TMEM126B
